Paper: PMC12588988
Gene lists read by software from the paper's tables and supplementary files (Rummagene). Names were converted to human gene symbols, whatever the organism studied; row order is not kept.

Column: Table1.docx-0-Gene
Genes (5): CTLA4, FOXP3, GAPDH, IL10, TRAF6
